Gene lists read by software from the paper's tables and supplementary files (Rummagene). Names were converted to human gene symbols, whatever the organism studied; row order is not kept.

Genes (485): ABCC2 ABL2 ACAP3 ACE ACTA2 ADAMTS2 ADAMTS6 ADAMTS7 ADAMTSL3 ADCY7 ADGRA2 AGPS AHR AIF1L AKAP12 AKR1C2 AKR1C3 ALDH1A3 AMACR ANGPTL1 ANGPTL2 ANGPTL4 ANK2 ANOS1 ANTXR1 APOBEC3C APOL1 AQP1 ARAP1 ARID5A ASPN B4GALT2 BGN BHLHE40 BMP1 BNC2 BTN3A2 C11orf24 C12orf75 C16orf89 C17orf58 C1QTNF2 C1QTNF3 C1QTNF4 C2 C6orf132 CADM1 CALU CCDC102A CCDC146 CCDC167 CCDC28B CCDC80 CCL2 CCN2 CCN3 CCND1 CD248 CD55 CD70 CDA CDC42EP2 CDC42EP5 CDK2AP1 CDK6 CERCAM CETN2 CFI CHD3 CHID1 CHL1 CITED4 CKAP4 CLEC3B CNPY4 COL14A1 COL15A1 COL16A1 COL18A1 COL1A1 COL1A2 COL3A1 COL5A1 COL5A2 COL6A1 COL6A2 COL8A1 COL8A2 COLGALT2 COPZ2 CPE CPED1 CPQ CRABP2 CREB5 CRIP1 CRIP2 CRISPLD1 CSN1S1 CSRNP1 CXCL1 CXCL12 CXCL16 CXCL2 CYCS CYP7B1 CYS1 DBN1 DBP DCUN1D3 DENND2A DIO2 DKK3 DNAJA1 DNAJB1 DNPH1 DOK5 DPP4 DPT DPYSL3 EBF2 ECM1 ECM2 EDIL3 EFEMP1 EFEMP2 EFHD1 EGR2 EGR3 EHD1 ELN EMILIN2 EMP3 ENAH ENPP2 EPDR1 EVL EXT1 EXTL2 EZR FABP3 FABP5 FAM107B FAM180B FAP FAT1 FBN1 FGL2 FHL1 FHL2 FHL3 FILIP1 FILIP1L FKBP10 FKBP11 FKBP14 FLNB FLNC FLRT2 FN1 FNDC1 FNDC5 FNIP2 FRMD6 FSCN1 FSTL1 GALNT1 GALNT10 GALNT16 GAMT GAP43 GAS2L1 GASK1B GDF10 GEM GJA1 GLIPR2 GLT8D2 GMPPA GOLM1 GPRC5A GPX7 GSTM3 GSTM5 GUCY1A2 GXYLT2 HAS1 HAS2 HCFC1R1 HDAC4 HEG1 HIVEP2 HLA-DPA1 HMCN1 HMCN2 HMGN1 HSD3B7 HSPA12B HSPA8 HSPB6 HSPG2 HSPH1 HTRA1 ICMT IER3 IFI27 IFI27L1 IFI44L IFI6 IGF1 IGFBP4 IGFBP5 IL11RA IL13RA2 IL17D IL32 IL4R IL6 ILK INMT IQSEC1 IRF1 IRF2BP2 ISG15 ISLR ISOC2 ITIH5 ITM2A ITM2C JAM2 JDP2 JPT1 KAZALD1 KCNMA1 KCTD12 KDELR3 KDM6B KIAA0930 KLF10 KLF2 KLHL29 KPNA2 KRT222 LAMA4 LBH LDB2 LDLRAD4 LGALS1 LGALS3BP LHFPL2 LHFPL6 LIMCH1 LIMS2 LMNA LOXL1 LOXL2 LRMDA LRRC17 LRRC4C LRRC59 LRRN3 LSP1 LTBP1 LUM MAGED1 MAGED2 MARCKS MATN2 MDK MEGF6 MEST MFAP5 MFHAS1 MINDY4 MLF1 MRC2 MRPL48 MRPL51 MXRA5 MYADM MYH10 MYL6 MYO1B NAALADL2 NANS NBL1 NBN NCALD NEDD9 NFATC2 NICOL1 NID2 NME1 NME4 NPDC1 NPTN NR4A2 NR4A3 NREP NUCB2 OGN OLFML2A OLFML2B ORAI1 P3H1 P3H3 P3H4 P4HA2 P4HB PALLD PAM PAMR1 PAPLN PAPSS1 PAXX PCOLCE PCOLCE2 PCSK6 PDE1C PDGFD PDIA5 PDLIM3 PDLIM4 PDLIM7 PER2 PER3 PHACTR2 PHLDA1 PHPT1 PI16 PIM1 PLAAT4 PLAC9 PLAT PLBD1 PLCE1 PLEKHA4 PLEKHG4 PLOD1 PLP1 PLXDC1 PLXNA2 PMEPA1 PPFIBP1 PPIC PPP1CA PPP1R14B PRADC1 PRAF2 PRDX4 PRR5 PRRG3 PRSS23 PSD3 PTGDS PTGFRN PTHLH PTMS PTN PTPRD PXDNL PYCR1 RAB23 RCAN1 RCN3 REL RGCC RGL2 RGS11 RGS16 RHOC RILP ROBO3 ROR1 RRAS2 S100A10 SAMD1 SAMD9L SCARA3 SCCPDH SCO2 SDC2 SDC3 SELENBP1 SELENON SELENOW SEMA3B SEMA3C SERF2 SERPINE1 SERPINH1 SERPINI1 SERTAD1 SERTAD4 SESN3 SFRP2 SFRP4 SGCD SGK1 SGMS2 SGSM2 SH2D1A SIRAL2 SIX2 SKA2 SLC12A4 SLC17A7 SLC1A3 SLC25A39 SLC39A7 SLIT3 SMARCD3 SMG9 SMOC2 SMURF2 SOWAHC SPARC SPATC1L SPSB4 SSC5D SSPN STK17A STMN3 SULF1 SYNJ2 SYTL2 TAGLN TAGLN2 TAPBPL TES TFDP1 TGFB2 TGFB3 THBS3 THBS4 THY1 TIPARP TM4SF1 TMED3 TMEM106C TMEM119 TMEM54 TMEM64 TMSB4X TNC TNFAIP6 TNFRSF12A TNFSF13B TNFSF9 TNNT3 TNXB TP53I3 TPM4 TPPP3 TRAPPC1 TRIB1 TRIO TSC22D2 TSEN15 TTC3 TUBA1A TUBA1B TUBB TUBB2A TUBB2B TUBB3 TUBB4B TUBB6 TXNL4A UBA7 UBE2D4 UBE2L6 UCHL3 UQCC2 UXS1 VCAM1 VCF2 VKORC1 WNT10B XBP1 YIF1B ZMAT3 ZNF385D ZNF423 ZNF436
Column: 41232_2026_436_MOESM4_ESM.xlsx-Sublining_SF_OA_vs_Healthy-Supplementary_Table_3

Genes (435): ABCA2 ABCA3 ABHD14A ABHD6 ACOT11 ACOT7 ADAMTS1 ADAMTS16 ADAMTS6 ADAMTSL1 ADAMTSL2 ADCY7 AIG1 AK4 AKAP12 AKR7A2 AMTN ANGPTL2 ANGPTL4 ANK3 ANKH ANXA4 ANXA6 AP1S1 APEH APP AQP1 ARAP1 ARAP2 ARHGAP18 ARHGAP22 ARLN ARPC1B ASPN ATF3 ATP1B1 ATP6V0E2 B3GALNT1 B4GALNT3 B4GALT2 BASP1 BDKRB1 BEND6 BEX3 BGN BIRC7 BMP2 BMP6 C10orf105 C1QTNF3 C2 C6orf132 CALM3 CAPG CCDC167 CCDC34 CCDC80 CCL2 CCL4L2 CCN1 CCN2 CCN5 CCND1 CCND2 CD320 CD58 CD74 CDC42EP5 CDH13 CDH23 CDK14 CDK2AP1 CEMIP2 CES1 CFI CGREF1 CHCHD10 CHID1 CHPF CHST3 CILP CIT CITED2 CLEC3B CLIC3 CLU CMKLR1 CMKLR2 CNPY4 COL14A1 COL1A1 COL1A2 COL22A1 COL3A1 COL5A1 COL5A2 COL6A2 COL8A2 COLGALT2 COPZ2 COXFA4L2 CPED1 CPQ CRIP1 CRIP2 CRYL1 CSN1S1 CSRNP1 CTSK CTSS CXCL1 CXCL16 CXCL2 CXCL3 CXCL8 CYB561 CYBA CYP1B1 CYP3A5 DBN1 DBP DDAH1 DGCR6L DKK3 DNAJB1 DNALI1 DNASE1L3 DNM1 DNPH1 DPAGT1 DPT DPYSL3 DUSP5 ECM1 ECM2 EDIL3 EFEMP1 EFEMP2 EGR1 EGR2 ELAPOR2 ELN ENAH ENPP1 EPB41L3 EPDR1 ERICH3 ERRFI1 EVL EXTL2 F5 FABP3 FAP FHIT FIBIN FILIP1L FLNA FMOD FNIP2 FRMD3 FSTL1 GABRB1 GADD45G GALK1 GALNT1 GAMT GAREM1 GAS2L1 GASK1B GDF5 GJB2 GJB6 GLI3 GLRB GLT8D2 GM2A GOLM1 GPNMB GPR137B GPR153 GPRC5C GRHL1 GSTM3 GSTM4 GSTM5 GUK1 HAS2 HCFC1R1 HEXA HHIP HIP1 HMCN1 HSD3B7 HSPA8 HSPB1 HSPH1 HTR2A HTRA1 HTRA4 ICMT IER3 IFI6 IL11RA IL17D INHBA IRF1 ISLR ISYNA1 ITGB5 ITIH4 ITM2A JDP2 KCNIP3 KCNMA1 KCNN4 KDELR3 KITLG LAMA4 LBH LDLRAD4 LGALS3BP LGI2 LHFPL6 LMTK1 LPAR4 LRMDA LRRC15 LRRC8C LRRCC1 LSP1 LTBP2 LUM MAOB MATN2 MFAP4 MGAT4C MGP MMP1 MMP3 MRAP2 MRC2 MRPL48 MSANTD3 MSX2 MTHFD1L MXRA5 MYO1B NBL1 NDP NFATC2 NGEF NICOL1 NID2 NME1 NME4 NPDC1 NR4A2 NR4A3 NREP NSMCE1 NT5DC2 NT5E NTN4 NTRK2 NUCB1 NUCB2 OAF OAS1 OGN ORAI1 P4HA2 PAM PAPLN PAPSS2 PCBP4 PCCB PCDH9 PCOLCE PDGFC PDGFRL PDLIM1 PDLIM2 PDLIM3 PDLIM7 PEX6 PHLDA1 PHLDA2 PHLDA3 PIGT PLAAT4 PLBD1 PLD3 PLEKHA2 PLEKHA4 PLTP PLXDC1 PLXNC1 PMAIP1 PMEPA1 PMVK PODXL2 POLR1F POLR2L PPDPF PPIC PPP1CC PPP1R14C PPP1R1A PRDX2 PRELP PRKCA PRNP PRSS23 PRUNE2 PTGDS PTGIR PTGS1 PTPRD PYCARD PYCR1 RAB13 RAMP3 RCAN1 RGS16 RGS2 RIDA RILP RINL RNASET2 S100A10 S100A4 S1PR3 SAMD1 SCN1B SCRG1 SCX SELENOW SELL SELP SEMA3A SEMA3B SEPTIN6 SERPINE1 SERPINF1 SERPINH1 SERPINI1 SFRP1 SGCD SH3PXD2A SIAE SIGIRR SIRAL2 SKA2 SLC16A10 SLC25A23 SLC25A39 SLC2A12 SLC35B4 SLC67A1 SLURP1 SMIM29 SMOC2 SNRPN SNTB2 SOCS1 SOCS3 SOD3 SPARC SPARCL1 SPATC1L SRPX2 SSC5D SSPN STEAP1 STEAP2 STEAP3 STEAP4 STMN3 STRA6 SULF1 SYT17 TAGLN2 TCN2 TECR TENT5C TFDP1 TGFB2 THAP2 THBD THBS2 THBS3 THEM6 THY1 TIMP1 TIPARP TLCD2 TM2D2 TMED3 TMEM176A TMEM176B TMEM98 TNC TNFAIP3 TNFAIP6 TNFRSF6B TNFSF12 TNFSF15 TP53I3 TPPP3 TRAPPC1 TRIL TRIM69 TSC22D2 TTC9 TUBA1A TUBA1B TUBB2A TUBB3 UBA7 UBE2D4 UCHL1 UQCC2 VAT1L VEGFB VEGFC VGLL3 VKORC1 VSIG10L2 WNT5B XG YIF1B YPEL2 ZMAT3 ZNF423 ZNF503
Column: 41232_2026_436_MOESM4_ESM.xlsx-Lining_SF_OA_vs_Healthy-Unnamed_0

Genes (516): ABHD14A ACTN1 ADAMTS1 ADAMTSL3 ADCY7 ADGRB3 AGPAT4 AHR AIG1 AKR1C2 AKR1C3 ALDH18A1 AMZ2 ANGPTL1 ANGPTL2 ANGPTL4 ANK2 ANK3 ANKH ANTXR1 APEH APMAP APOL1 APOL2 AQP1 AQP3 ARHGAP18 ARHGAP22 ARID5A ARSA ASPN ATP1B1 ATP1B2 ATP6V0D1 B3GALNT1 B3GNT9 B4GALT2 BANF1 BASP1 BAX BBS2 BEND6 BEX3 BGN BMP1 BNC2 BPGM BSCL2 BST2 BTC BTN3A1 BTN3A2 BTN3A3 C16orf89 C1QTNF3 C1QTNF4 C1orf54 C2 CADM1 CALR CASP1 CCDC102A CCDC102B CCDC146 CCDC167 CCDC28B CCDC80 CCDC91 CCL2 CCL4L2 CCN2 CCN3 CCND1 CD320 CD74 CDH2 CDH23 CDK14 CDK2AP1 CDK6 CERCAM CES1 CETN2 CFI CHCHD10 CHEK2 CHID1 CHST2 CIMAP3 CLEC3B CLU CNPY4 COL14A1 COL16A1 COL1A1 COL1A2 COL3A1 COL5A1 COL5A2 COL6A1 COL6A2 COL8A1 COMP CPE CPQ CPXM2 CRABP2 CRELD1 CRIP1 CRIP2 CRISPLD1 CSN1S1 CSRNP1 CTSK CTSO CTSS CXCL1 CXCL12 CXCL16 CXCL2 CXCL3 CXCL8 CYCS CYP27C1 CYP7B1 CYS1 DBP DCUN1D3 DDIT4L DIO2 DKK3 DNAJA1 DNAJB1 DNALI1 DNASE1L3 DNPH1 DOK5 DPT DPYSL3 DUSP5 DYNLL1 DYNLT2B DYRK3 ECM1 ECM2 EDIL3 EFEMP2 EGR2 EGR3 ELN ENPP2 EPHX2 EPYC EVL EXOC7 EXT1 EXTL2 F5 FAM13C FAM180B FAM20C FAM43A FAP FARSA FAT1 FDX2 FGF18 FGL2 FHIT FHL1 FHL2 FILIP1L FKBP10 FKBP11 FKBP14 FLNB FLRT2 FNDC1 FRMD6 FSCN1 FSTL1 FTO FXYD6 FZD8 GALK1 GALNT1 GALNT5 GAMT GAREM1 GASK1B GBP3 GEM GLB1 GLI3 GLIS3 GLT8D2 GMPPA GNAL GOLM1 GPR153 GSTM3 GSTM4 GSTM5 HAS1 HAS2 HCFC1R1 HGF HLA-DMA HLA-DPA1 HLA-DPB1 HLA-DRA HLA-DRB1 HMCN1 HMGN1 HOOK2 HPCAL1 HSD3B7 HSP90AA1 HSPA8 HSPBP1 HSPH1 HTR2A HTRA1 ICAM2 ID1 IER3 IFI27 IFI44L IFI6 IFIT1 IFT27 IGF1 IGFBP2 IGFBP4 IL11RA IL4R IL6 IRF2BP2 ISG15 ISLR ISM1 ISOC2 ITIH5 ITM2C JAM2 JDP2 KAZALD1 KCNMA1 KCTD12 KDELR3 KDM6B KIAA1755 KLF2 KYNU LAGE3 LAMA4 LBH LDB2 LDLR LDLRAD4 LDOC1 LGALS3BP LHFPL2 LHFPL6 LIMCH1 LMNA LMTK1 LNX1 LOXL1 LRMDA LRRC17 LRRC4C LRRCC1 LRRN3 LUM LY6E MAGED1 MAGED2 MAOB MAP9 MARCKS MARCKSL1 MAST4 MATN2 MBOAT7 MCM3 MDK MEST METRN MGAT4C MMP3 MRAP2 MRC2 MRPL48 MRPS6 MTRES1 MXRA5 MYADM MYL6B MYO1B MYOF NAALADL2 NAGK NBL1 NBN NCKAP5L NDRG3 NEO1 NET1 NFATC1 NFATC2 NFKB2 NICOL1 NID2 NINJ2 NME4 NPDC1 NPM3 NPRL3 NPTX2 NR4A2 NR4A3 NREP NRP1 NRSN2 NSMCE1 NT5DC2 NTNG1 NTRK2 NUCB1 NUCB2 NUDT7 OGFOD1 OGN OLFML1 OLFML2B OSR1 OSR2 P3H4 P4HA2 PAGR1 PALS1 PAPLN PARP10 PCDHB14 PCOLCE PDE5A PDIA5 PDLIM1 PDLIM3 PDLIM4 PDLIM7 PDZD11 PFKP PHLDA1 PHLDA2 PHPT1 PIGF PIGK PIK3R3 PKM PLAAT4 PLBD1 PLCE1 PLEKHA4 PLGRKT PLXDC1 PMEPA1 PODNL1 POLR2J3 PPFIBP1 PPIC PPP1CA PPP3CA PRKCA PRR5 PRR5L PRRT2 PRSS23 PRTFDC1 PSMB9 PTGDS PTGFRN PTN PTPRD PYCR1 RAB13 RAP2B RARRES2 RCAN1 RCBTB2 RCN3 RGCC RGS16 RGS2 RGS3 RILP RNASET2 RSPO2 RUNX1 S100A10 S1PR3 SAMD11 SAMD9L SCCPDH SCG2 SCN1B SCO2 SCRG1 SDC3 SELENOW SEMA3A SEMA4A SEMA5A SEMA6D SERPINA5 SERPINE1 SERPINH1 SERPINI1 SERTAD4 SFRP2 SFRP4 SGCD SH3YL1 SIRAL2 SIX3 SLC25A23 SLC25A44 SLC5A3 SLFN11 SLIT3 SMARCA1 SMARCD3 SMOC1 SMOC2 SNAI1 SNRNP25 SPARC SPARCL1 SPON1 SRGN SSC5D SSPN STEAP1 STEAP4 STMN3 SUMF1 SYCE1L SYNJ2 SYNPO2 TAGLN2 TAPBPL TBC1D5 TBC1D8B TBCD TBX5 TCEA3 TCIM TCN2 TDO2 TENT5C TFDP1 TFEB TGFB3 THBS3 THY1 TIPARP TLCD2 TMED3 TMEM108 TMEM119 TMEM150C TMEM176A TMEM176B TMEM185B TMEM260 TMEM54 TMEM64 TMEM87B TNC TNFAIP8 TNFRSF12A TNFRSF19 TNFRSF21 TNFSF13B TNFSF9 TP53I3 TPD52L1 TPPP3 TRADD TRAPPC1 TRIB1 TRIM22 TRIM69 TSC22D2 TTC3 TUBB2A TUBB2B TUBB3 TUBB4B UBA7 UBE2D4 UBE2L6 UCHL1 UQCC2 UXS1 VASP VCAM1 VCAN VCF2 VKORC1 WNT5B ZMAT3 ZNF208 ZNF385D ZNF436
Column: 41232_2026_436_MOESM4_ESM.xlsx-Intermediate_SF_OA_vs_Healthy-Unnamed_0

Paper: PMC13725996
